Paper: PMC12026149
Source: Rummagene, which extracts columns of genes from supplementary tables. Genes are given as human symbols even where the study used another organism, and not in the table's order.

Column: cells-14-00596.nxml-Table_1-Gene
Genes (12): PKD1L1, PKHD1, KIF3B, MKS1, NEK8, ALMS1, TTC17, ARL13B, PCNT, IFT88, DCDC2, MAN1A2
